Paper: PMC8286959
Gene lists read by software from the paper's tables and supplementary files (Rummagene). Names were converted to human gene symbols, whatever the organism studied; row order is not kept.

Column: 10147_2021_Article_1881.nxml--Causative_gene
Caption: do not always result in the isolated loss of the corresponding protein expression (Table **18**)  Relationship between immunohistochemical expression of the mismatch repair proteins and defective mismatch repair genesSuspected causative genesMLH1MSH2PMS2MSH6
Genes (7): APC, MSH3, MUTYH, NTHL1, PTEN, STK11, TP53
